Source: Rummagene, which extracts columns of genes from supplementary tables. Genes are given as human symbols even where the study used another organism, and not in the table's order.

Genes (939): AATF ABAT ABCA8 ABCC9 ABHD14A-ACY1 ACAD9 ACTB ACTG1 ACY1 ADAMTS18 ADO ALAD ALDH3B2 ALDH5A1 ALG1 ALKBH8 AMDHD2 AMZ2 ANG ANGPTL4 ANKLE2 ANKRD17 ANKRD24 ANKRD6 AP2S1 APH1A APLNR APMAP APOBEC2 APOO ARHGDIG ARHGEF18 ARID1A ARID1B ARID2 ARIH1 ASB1 ASCC1 ASH2L ATE1 ATL2 ATP5PF ATP6V1G3 ATXN2L ATXN7L2 ATXN7L3 AUP1 AURKA AURKB AVPR2 AXIN1 B2M B3GALT4 B3GAT3 BACE1 BAIAP3 BANK1 BARHL2 BBX BCORL1 BDP1 BEND3 BID BLCAP BLOC1S3 BNIP1 BPIFA2 BRAF BRPF1 BRWD1 BTBD8 C19orf44 C1orf35 C2 C3 C4A C4B C6orf89 CAB39 CABIN1 CACNA1H CALR CAP1 CAPN11 CAPN15 CAPN7 CAPN8 CAPZA3 CARM1 CASC3 CASP7 CASP8 CAT CBFB CBLL1 CBX4 CCDC126 CCDC17 CCDC34 CCHCR1 CCKAR CCL24 CCND1 CCND3 CCNDBP1 CCNF CD2AP CDC7 CDC73 CDCA3 CDK12 CDK2 CDK3 CDK5 CDKL3 CDKN1A CDKN2C CENPC CENPF CENPQ CEP57L1 CES3 CETN1 CFDP1 CHCHD7 CHD1 CHD8 CHRAC1 CIC CLCN7 CLDN6 CLDN9 CLPSL2 CMIP CMPK1 CMTM6 CNOT1 CNOT11 CNOT4 CNTD1 COCH COG8 COL17A1 COL23A1 COLEC11 CORIN CORO2A CPPED1 CPSF4 CPSF7 CR2 CRCP CREB3L2 CREB5 CRKL CRTC1 CRTC3 CRYAA CS CSNK1D CSTF3 CTBP1 CTNNA1 CUL5 CUL7 CUL9 CWC22 CWC27 CXCL1 CXXC1 CYB561 DACT2 DCDC2B DDAH2 DDX19A DDX42 DDX47 DECR2 DERL2 DHH DHX35 DLL1 DLX3 DNAH8 DNASE1L2 DNASE1L3 DNTTIP2 DOK4 DOK7 DOT1L DPM2 DPP9 DPPA5 DRG1 DUOXA2 DUS3L DUSP12 DUSP6 DXO DYRK1A E2F1 E4F1 ECI1 EDDM3B EDEM2 EDEM3 EEF1B2 EEF2 EGLN1 EHMT1 EIF1AD EIF2AK2 EIF2S1 EIF3D EIF3H EIF3K EIF3L EIF4B EIF4H ELAVL1 ELOA ELOF1 ELP2 ELP4 ELP5 EPS15L1 EPYC EQTN ERAP1 ERCC6 ERGIC3 ERH ERMARD ERP44 EVPL FADD FAM156A FAM174A FAM53B FARSA FARSB FAS FAT3 FBRS FCHO2 FGF12 FIBP FLCN FLYWCH1 FOXM1 FOXO3 FOXO3B FPR2 FRS3 FSD1 FSHB FURIN FUS FUT2 FZD4 GABPA GAD2 GANAB GIMAP7 GIPC2 GLE1 GLIPR1L2 GLO1 GLP1R GMIP GNL1 GNL2 GNPTG GNRH1 GOSR2 GPANK1 GPATCH1 GPBP1 GPBP1L1 GPN1 GPR31 GPRASP2 GPSM3 GPT2 GPX8 GRSF1 GTF2H5 GTPBP3 HAGH HAND1 HAPSTR1 HAVCR1 HBP1 HCFC1R1 HCFC2 HCLS1 HEATR1 HECTD2 HEPH HGSNAT HIVEP1 HMGCR HNRNPA2B1 HNRNPA3 HNRNPAB HNRNPH1 HNRNPM HOXC11 HPRT1 HS3ST6 HSD17B13 HSD17B8 HSF2BP HUWE1 IARS1 ICAM1 IER3 IFNAR1 IFNAR2 IFNGR1 IFNGR2 IGF2R IGFALS IK INCENP INPP4B INTS1 INTS5 INTS8 IPO13 IRAK3 IRF2 ITGB1BP1 ITPR3 JAK1 JAK2 JMJD7-PLA2G4B JMJD8 KANK3 KANSL1 KANSL1L KANSL2 KAT6A KCNG1 KCNK5 KCNMA1 KCNRG KCTD5 KDM1A KHDRBS1 KHSRP KIF11 KIF2B KIF3A KIRREL1 KLF2 KLK1 KLK2 KLK3 KMT2B KPNA1 KREMEN2 KRTAP24-1 KRTAP5-2 LAIR1 LAMB1 LAMTOR1 LAMTOR2 LAMTOR3 LAMTOR5 LATS1 LATS2 LBR LDB1 LDLRAD3 LEF1 LGI4 LIMA1 LIMD1 LINGO3 LIX1 LMBR1L LMNB1 LOC102724652 LRFN3 LRRC8A LRTM2 LSM12 LTA4H LUC7L LYPD1 LZTR1 MAD2L1 MAD2L1BP MADCAM1 MAP3K5 MAP4K2 MAP7D3 MAPK11 MAPK13 MAPK8IP3 MARCKS MARCKSL1 MAT2B MAU2 MBNL1 MBNL2 MBTPS2 MCM3AP MCMBP MED12 MED13 MED16 MED19 MED22 MED23 MED24 MEIOB MEN1 MERTK METRN METTL4 MIPOL1 MITF MLANA MLEC MLF1 MLLT3 MLST8 MLYCD MMP25 MOB2 MOB3B MOGS MPG MPLKIP MRGPRX1 MRGPRX2 MRGPRX3 MRGPRX4 MRPL14 MRPS21 MSL2 MSLN MSN MSRB1 MUC1 MYC MYF6 MYH9 MYO1B MYOT NAPG NAT14 NCBP2 NDC1 NDUFA7 NDUFB1 NELFB NELFE NEU3 NF1 NF2 NFIC NFIX NFKB2 NFKBIE NFKBIL1 NGLY1 NHERF2 NHLRC3 NHLRC4 NID2 NIP7 NIPBL NKX6-3 NLGN3 NLRC5 NME3 NME4 NMT1 NOC4L NPTXR NR2F6 NR4A3 NRBP1 NRG1 NUDT11 NUDT3 NUDT5 NUP153 NUP188 NUP214 NUP37 NUP85 NUP93 NXN OAZ1 OBSCN ODC1 OIP5 OPCML OR2AP1 OR4C6 OR5D18 OR5P2 ORM1 ORM2 OS9 OSR2 OTC OTOA OTUD5 OTX2 PABIR1 PAIP2 PAM16 PAQR4 PBK PCBP2 PCDHB4 PCID2 PCIF1 PDCD1 PDHX PDIA3 PDXP PEPD PEX39 PGBD1 PGP PHEX PHF1 PHF8 PI16 PICALM PINX1 PKNOX1 PLA2G4B PLCG1 PLD3 PLEKHA4 PLEKHG3 PLIN3 PLIN4 PMEL PODN POLD4 POU1F1 POU2F1 POU5F1 POU5F1B PPARD PPHLN1 PPIL1 PPIP5K2 PPOX PPP1R18 PPP4C PPP6R3 PRDX1 PRG2 PRL PRMT2 PRMT7 PROM2 PRR18 PRR22 PRR3 PRRC2A PRSS21 PRSS23 PRSS27 PRSS33 PRTN3 PSMA6 PSMB3 PSMB5 PSMB7 PSMB9 PSMC2 PSMC4 PSMD14 PSMG4 PSORS1C2 PTBP1 PTF1A PTH1R PTK7 PTPRQ PTPRS PTRH2 PUM3 PVR PXT1 QARS1 QKI RAB11B RAB8B RABL3 RAD1 RAD21 RAD51AP2 RALBP1 RALGDS RANBP1 RAP1B RAP2B RARG RASA2 RAVER1 RBBP5 RBFOX3 RBM15 RBM18 RCAN2 RCE1 RECQL4 REEP3 REPS1 RERGL RFPL4B RFX8 RFXANK RGL2 RGMB RGP1 RHBDL1 RHCG RHOT2 RHOU RIC3 RING1 RIPK1 RNF115 RNF146 RNF151 RNF2 RNF39 RNPC3 RNPS1 ROCK2 ROM1 RPAP2 RPL13 RPL15 RPL22L1 RPL23 RPL24 RPL3 RPL34 RPL35A RPL38 RPL3L RPL7A RPL8 RPLP1 RPP25L RPS16 RPS19 RPS2 RPS6KA2 RPS6KB1 RPTOR RRAGA RRAGC RRP12 RRP1B RRP36 RRP7A RRS1 RTF1 RUNX1T1 SACK1H SAFB SAMD15 SASS6 SC5D SCAF8 SCAMP2 SCARF2 SCMH1 SCRIB SCRT2 SEC11C SEC14L2 SEC22A SEC61A1 SEH1L SEL1L SEMA6B SENP1 SENP3 SERAC1 SERBP1 SETD2 SGIP1 SGMS1 SH3GL2 SH3GLB2 SHISA4 SHMT2 SIK2 SKA3 SLC1A4 SLC1A5 SLC1A7 SLC22A3 SLC23A3 SLC25A51 SLC25A52 SLC26A8 SLC4A1 SLC4A7 SLC5A9 SLCO3A1 SMARCA4 SMARCA5 SMARCB1 SMARCE1 SMC3 SMG5 SMG6 SMG7 SMG8 SMG9 SMO SMS SNRPB2 SNRPE SOAT2 SOD2 SOX1 SOX8 SP1 SPACA6 SPAG1 SPARCL1 SPATA2 SPDEF SPMIP4 SPOP SPPL2C SPRED1 SPRY2 SPRY4 SPSB3 SPTAN1 SPTY2D1 SQSTM1 SRF SRP19 SRP9 SRPK1 SRPRA SSBP4 ST18 ST8SIA4 STAG1 STAM STAT1 STAT2 STK38 STK4 STX17 STYXL1 SUGP2 SULF2 SULT1E1 SULT6B1 SUPT5H SV2B SWI5 SYCP3 SYNGAP1 SYNGR4 SYNJ2 SYTL2 SYTL3 SYVN1 TADA2B TAF1L TAF3 TAF5 TAF5L TAF7 TAF8 TAF9 TANK TAOK1 TAP1 TAP2 TAPBP TAPBPL TARBP2 TARS1 TAS2R39 TATDN2 TBL1X TBL1Y TBP TBXAS1 TCEAL7 TCF19 TCF24 TCHHL1 TCP1 TCP11 TDRD6 TEAD3 TEKT1 TEKT4 TENM2 TES TEX35 TFRC TGFB2 TGFBR3 TIAM2 TICAM1 TIGD3 TIGIT TIMP1 TKT TLR5 TM2D1 TM4SF1 TMC3 TMED5 TMEM11 TMEM134 TMEM14C TMEM181 TMEM242 TMEM243 TNFRSF1A TNFRSF1B TNFSF9 TNIK TNPO1 TOMM6 TOPAZ1 TOR1AIP1 TOR1B TPST2 TRA2A TRADD TRAF1 TRAF7 TRAK1 TRIM23 TRIM28 TRIM33 TRIP6 TSLIG3B TSR1 TSTD2 TTLL2 TTPAL TXNL4A U2SURP UBALD2 UBASH3B UBE2G2 UBE2J1 UBE2K UBL5 UBQLN1 UBR5 UBXN1 UCKL1 UHMK1 UHRF1 UNC79 UNKL UPF2 URI1 USP1 USP22 USP24 USP31 USP6NL UXS1 VAPA VCP VEGFA VEZT VGLL4 VHL VHLL VPS37D VPS8 VWA3A WAC WDR24 WDR27 WDR33 WDR4 WDR48 WDR53 WDR74 WDR83 WFDC3 WFIKKN1 WHR1 WNK1 WWTR1 XPNPEP1 YIPF3 YTHDC1 YY1 ZBTB22 ZC3H12C ZC3H15 ZCCHC14 ZDHHC18 ZEB2 ZFP1 ZFP82 ZFX ZFYVE28 ZG16B ZKSCAN2 ZMYND8 ZNF16 ZNF213 ZNF318 ZNF32 ZNF34 ZNF341 ZNF598 ZNF665 ZNF76 ZNF786 ZNG1E ZNG1F ZNHIT6 ZSCAN1 ZSCAN18
Column: 12943_2021_1462_MOESM2_ESM.xlsx-Table_S2-Table_S2_The_occurrence_frequency_of_sensitizer_and_resistor_genes_in_different_cancer_types
Caption: In this study, a total of **1**  Additional file 2: Table S1. Summary of included screens. Table S2. The occurrence frequency of sensitizer and resistor genes in different cancer types. Table S3. Summary of 65 sensitizer genes and 40 resistor genes. Table S4. GO functional annotation of sensitizer and resistor genes. Table S5. The list of immune-related features. Table S6. Summary of studies associated with ICB treatment. Table S7. Summary of Tumor immunity-related OGs/TSGs. Table S8. Summary of ICB enhancer genes and ICB suppressor genes. Table S9. Summary of positive regulators and negative regulators. Table S10. Prediction of potential immunomodulatory agents

Genes (212): AASS ABHD16A ACAD9 ACTR6 ADPGK ALG5 ALG6 ALG8 ARF6 ARSK ATAD3A ATP2C1 ATP5F1A ATP5ME ATPAF2 B2M BRPF1 BTBD9 C16orf86 C4A C4B CALR CBFB CCND1 CCNH CCT3 CES1 CLASRP CLDN11 CNOT8 COCH CRAMP1 CTCF CUL3 CXXC1 DDX1 DECR2 DENR DERL2 DET1 DNAH7 DNAJC8 DNASE1L2 DNTTIP1 DOT1L DPH5 DPH6 E4F1 EIF2AK2 EIF3H EIF4E EIF4G2 EIF5B ENY2 ERAP1 ERP44 F8A1 F8A2 F8A3 FAS FBXW12 FBXW7 FLCN FREM1 G3BP1 GABBR1 GABPA GALE GINS4 GLO1 GMDS GTPBP1 HAS1 HCFC2 HEMK2 HMOX1 IFNAR1 IFNAR2 IFNGR1 IFNGR2 IRF1 IRF9 JAK1 JAK2 JMJD6 KAT6A KAT7 KDELR2 KMT2A LAMTOR1 LAMTOR2 LAMTOR4 LYSET MAN1A2 MAPK1 MAST1 MATR3 MCTS1 MEAF6 MED24 MEN1 MFN1 MITD1 MLLT1 MOGS MORC2 MRPL45 MSRB1 MTF1 MTIF2 MTMR2 NAA25 NAA35 NARS1 NBAS NBR1 NDC1 NDUFA13 NDUFAF6 NEUROG3 NHLRC2 NID1 NPC1 NPC2 NPLOC4 NRDC NXF1 NXT1 OTUD5 PDAP1 PDIA3 PHB2 POLR3K PP2D1 PPA2 PPIL1 PPP1CA PREPL PRKCSH PRKRA PRP4K PRPF19 PRRX1 PSMB6 PSME1 PSME2 PTPN2 PYGL RAI1 RBM15 RCE1 RECQL4 RFC3 RNFT1 RPE RPEL1 RPF2 RRAGA RRAGC RUNX2 RXRA SARNP SCML4 SEL1L SERAC1 SHMT2 SLC25A2 SLC35A1 SLCO1A2 SMS SOD2 SP1 SPEN SPINK9 SPPL3 SRSF5 SRSF7 SSBP4 STAT1 STAT2 STK38 STT3A STX6 STXBP4 TAP1 TAP2 TAPBP TARDBP TBPL1 TCP11 THBS4 THOC6 TMED1 TMED2 TNFRSF1A TRIM5 TRPM7 TTC32 TYK2 UBE2G2 UBE2J1 UBR5 ULK3 VEZF1 WIPF2 WIZ ZBTB22 ZBTB33 ZBTB35 ZCCHC14 ZDHHC21 ZEB2
Column: 12943_2021_1462_MOESM2_ESM.xlsx-Table_S2-Unnamed_2

Genes (302): ABCC1 ABHD14A-ACY1 ACAT2 ACR ACTL6A ACY1 ADAM11 ADO ADRA2A AMER1 AMPD1 ANO8 AP1G1 AP5Z1 ARID3B ASB18 ASB6 ASF1B ATP2C2 AXIN1 B2M BIN1 BRD8 C12orf71 C1orf35 CAPN15 CASP3 CASP8 CBFB CCDC87 CCDC88B CCDC88C CCNT1 CD9 CD93 CDX2 CEBPB CENPP CFAP418 CFAP68 CMIP CNBP CNTFR COA6 COL6A3 COMMD3 COPG1 COPS7B CORO2A COX7A1 CSK CST6 CST8 CTSO CYB5R4 DAO DAXX DAZAP2 DCTN5 DDX1 DECR2 DEFB113 DHX57 DNAH11 DNTTIP1 DOCK1 DPEP3 DUSP9 DYNLT1 E2F4 EGLN1 EHMT2 EIF2S3 EIF2S3B ELF2 EMILIN2 EML1 ENOX1 EPC2 ERMARD EXOSC7 EXOSC9 FADD FAM111A FANK1 FAS FBXO11 FBXW12 FGL2 FMNL1 GABRR2 GADL1 GALP GDAP1L1 GET1-SH3BGR GIGYF1 GMEB1 GNAI1 GNB1L GPR31 GPS1 GTF2IRD2 GTF2IRD2B GZMK HOXD9 HS6ST3 HSH2D HSPE1-MOB4 HTATIP2 IDO1 IFI16 IFNGR1 IFNGR2 IFNK ING3 IRF4 ITGA1 ITGB1 JAK1 JAK2 KEAP1 KHSRP KIF16B KMT2A KREMEN2 L3MBTL3 LANCL1 LMNTD2 LY6G5C MANEAL MAP4K1 MAPK14 MAPK8IP2 MAPKAP1 MARVELD2 MBTPS1 MC3R MCM9 MEA1 MEN1 METRN MFRP MIIP MLST8 MOB4 MRGBP MRPL47 MTOR MYF6 NANOS2 NBAS NCOR2 NDN NDUFA13 NF1 NFE2L2 NFRKB NINJ1 NMNAT3 NMRK1 NOTCH3 NPLOC4 NPPC NPSR1 NPTN NR1H4 NRBP1 NUP188 NUP35 NXT2 OR1A2 OR2D3 OR4C16 OR4F15 OR51B6 ORC1 P2RY1 P2RY6 PDK4 PDPK1 PDX1 PFN1 PHKG2 PHOX2B PI4KB PIAS1 PIK3CA PLCXD3 PLEKHD1 PNP POLR3D POMC PPIL1 PPP1R12A PPP1R12B PPP6C PPP6R1 PRKAR1A PRL PRPF38A PRR3 PSD3 PTGER3 R3HCC1L RAPGEF3 RASSF5 RBM15 RBM33 RELT RGS12 RGS9BP RHBDL1 RICTOR RNASET2 RNF13 RPL22 RSPH3 RUNX2 SCUBE3 SDCBP2 SEC13 SEC31A SECISBP2L SERPINB9 SERPINF1 SESN2 SH3BGR SHOX2 SLC17A2 SLC22A13 SLC22A9 SLC25A17 SLC2A5 SLC35B2 SLC39A9 SLC45A1 SLC4A7 SLC7A3 SLC7A6 SMG7 SOX14 SPATA2 SPATA31D1 SPATA31D3 SPATA31D4 SSNA1 STAT1 STRA6 SUV39H1 SWI5 SYK SYNPR SYTL3 TAB2 TAF5L TAOK3 TAP1 TAP2 TAPBP TCEANC2 TCF23 TELO2 TFG TIPARP TLX2 TM9SF1 TMED1 TMEM132D TMEM181 TNFRSF1A TNFRSF1B TP53TG5 TRA2B TRADD TRIM24 TRRAP TSC2 TTI1 TTI2 UCHL5 UPF2 USP5 VN1R5 VSTM4 WDR24 WDR48 WDR59 WDR7 WHR1 WHRN WNK1 WNT2 XPO1 YIF1B YPEL2 ZBTB7A ZFP41 ZFYVE21 ZG16B ZNF727 ZNF736 ZNF777
Column: 12943_2021_1462_MOESM2_ESM.xlsx-Table_S2-Unnamed_4

Genes (31): APC ARID4A ASH2L CCR4 CD276 CD74 CLOCK EHMT1 EIF3B FBXW7 HIF1A JAK2 KDM2A MAEL NF1 NF2 NFKB2 NFS1 NOS2 PDCD1 PHF11 PRPF19 PTEN RERE SMARCA4 SMYD4 SNAI1 TERF2 TNRC18 TSC1 VEGFC
Column: 12943_2021_1462_MOESM2_ESM.xlsx-Table_S2-Unnamed_6

Genes (61): AP2S1 B2M BOLA3 BRD1 CDC42EP4 CDK7 CHCHD5 COX6B1 ECHS1 EDEM3 EIF2S1 EIF4A1 ERAP1 ERP44 FAS FOXO3 FOXO3B FOXRED1 GRPEL1 HCFC2 HNRNPAB ICAM1 IFNGR1 IFNGR2 IK JAK1 JAK2 KCMF1 KDELR2 KDM4A MRPS18A MRPS35 MRPS9 NDUFA13 NDUFA3 NDUFA8 NDUFAF5 NDUFB8 NDUFS1 NDUFS5 NDUFV2 PCF11 PDIA3 PDSS1 PIH1D1 PRKCSH SBF1 SLC25A51 SLC25A52 SPEN STAT1 SYVN1 TAP1 TAP2 TAPBP TIMMDC1 TNFRSF1A TRMU UBE2G2 YWHAG ZCCHC14
Column: 12943_2021_1462_MOESM2_ESM.xlsx-Table_S2-Unnamed_8

Genes (883): ABL1 ABRACL ACIN1 ACLY ACTR2 ACTR3 ACTR6 ACTR8 ADAR ADNP AGO2 AHSA1 AIP AK2 AKAP9 AKT1 ALDH1A3 ALG3 ALG8 ALK ALYREF ANAPC15 ANKEF1 ANKFY1 ANKMY1 ANKRD11 ANKRD17 ANKRD42 ANKRD46 ANKRD52 ANP32B AOAH APRT AR ARF1 ARF3 ARF6 ARHGAP11A ARHGAP11B ARHGAP21 ARHGAP9 ARID1A ARID2 ARID3C ARID4A ARID4B ARIH1 ARL14EPL ARMC5 ARMC7 ARMC8 ARMC9 ARPC4 ASAH1 ASCC1 ASCC3 ASNSD1 ASPSCR1 ASXL2 ATAD3A ATF4 ATF7IP ATG12 ATG13 ATG14 ATG16L1 ATG3 ATG5 ATG7 ATG9A ATIC ATOH8 ATP13A1 ATP5F1B ATP6AP1 ATP6V1H ATR AZI2 AZIN1 B3GALT6 B3GAT3 B3GLCT B4GALT7 BAP1 BATF2 BCL2L1 BECN1 BIRC2 BOLL BORA BPNT1 BPTF BRAT1 BRD2 BRD7 BRINP2 BRWD3 C14orf132 C16orf86 C1QL2 C3AR1 C4orf33 CABIN1 CACHD1 CAD CALR CAND1 CARM1 CCDC134 CCDC137 CCDC187 CCNA2 CCNC CCS CCZ1 CCZ1B CD226 CD274 CD36 CD44 CD47 CDC7 CDK12 CDK2 CDK5 CDKN2AIP CDKN2B CEBPB CEBPG CENPC CENPO CENPT CEP135 CEP55 CEP85 CFLAR CHD1L CHD4 CHIC2 CHMP3 CHMP5 CHMP7 CHORDC1 CHP1 CHST13 CHTF8 CHUK CHURC1-FNTB CIMIP3 CISH CKS1B CLEC16A CLTA CMIP CMTR1 CMTR2 CNGB1 CNOT11 CNOT3 CNOT8 COG2 COMTD1 COPS4 COPS7A COX6B1 COX6C CPS1 CPSF4 CPT1A CR1 CREB1 CREBBP CRKL CRLF3 CROCC CRYGC CSDE1 CTH CTPS1 CUTC CWC27 CWF19L1 CYB5R2 CYFIP1 CYLD CYP4F8 DAP3 DBP DCAF12L2 DCP1A DDI2 DDX1 DDX28 DDX42 DEPDC5 DFFA DGCR8 DHFR DHFR2 DHX36 DICER1 DIS3 DLGAP1 DLST DNAJA2 DNAJC13 DNAJC5 DNAJC9 DNTTIP1 DPF2 DPH7 DSCC1 DSPP DTX1 DTX3L EDC4 EEFSEC EFR3A EGLN1 EI24 EIF2AK3 EIF2AK4 EIF2B4 ELMO2 ELP4 EMC1 EMC2 EMC3 EMC4 EMC6 EPC1 EPG5 ERAP1 ERI1 ESRRA ETAA1 EXOC5 EXOC7 EXT1 EXT2 EXTL3 F2RL2 FADD FAM234B FASTKD4 FASTKD5 FAXC FEM1C FEZ2 FGFR1 FGGY FGR FH FHOD3 FIBP FITM2 FLAD1 FNBP4 FNTB FOXB1 FPGS FPGT-TNNI3K FPR3 G6PD GABARAPL2 GABPB1 GABRB3 GALE GALNT15 GART GATAD2A GCLC GFPT1 GGNBP2 GID8 GIGYF2 GLCE GLIS2 GLS GNA11 GNB2 GNE GNG12 GNPDA1 GNPNAT1 GOLPH3 GOSR1 GOT1L1 GPAA1 GPC5 GPI GPR156 GPR31 GPRC5D GPRC6A GPX1 GPX4 GRAMD1B GRB2 GSS GTF2A1L GTF2I HACE1 HAGH HCLS1 HDAC1 HDAC5 HEATR3 HEMK2 HES7 HGS HIPK2 HIRA HM13 HMBOX1 HNRNPF HNRNPL HNRNPU HS2ST1 HSD17B1 HSD17B12 HSD17B4 HSF1 HSPA13 HSPA4 IARS2 ICE1 ICOSLG IDH3A IFI16 IGFN1 IGSF11 IKBKB IKBKG ILF3 ILK IMPG1 ING2 INIP INPPL1 INTS1 INTS12 INTS15 INTS2 INTS3 INTS5 IPO11 IPPK IQSEC1 IREB2 IRF1 IRGM IST1 ITGAV ITM2A JAGN1 JMJD6 JUN KCMF1 KCTD1 KCTD2 KDM3B KDM5A KEAP1 KHNYN KIF2A KLF5 KLHL2 KLRB1 KMT2C KMT2D KPTN KRIT1 KRTAP1-1 KRTAP1-3 KRTAP1-4 KRTAP1-5 KRTAP4-5 KRTAP9-1 KTN1 LAMTOR1 LAMTOR4 LARP4 LCMT1 LDHA LEMD2 LGALS1 LGMN LHFPL4 LIPT1 LIPT2 LMAN2 LMNB1 LRIG2 LRP1 LRRN3 LRRTM4 LSG1 MAEA MALT1 MAN2A1 MAP2K3 MAP3K14 MAP3K7 MAPK1IP1L MATR3 MBD3 MBIP MC1R MCL1 MCRS1 MED16 MED23 MED24 MED26 MED7 MEGF8 MEIOC MEMO1 METTL3 MGAT1 MISO1 MOGS MON2 MPDZ MPHOSPH8 MPRIP MRPL44 MRPS2 MRPS21 MRPS22 MTCH1 MTERF1 MTNR1B MVD MVK MYBPHL MYCBP2 MYLIP MYO5B N4BP1 NACA NADK NALF2 NAMPT NANS NBN NBR1 NCKAP1 NCOR2 NCSTN NEURL3 NFE2L1 NFIX NFKB1 NFKBIB NFRKB NGEF NGLY1 NKX1-1 NKX6-2 NLN NMNAT1 NMT2 NPRL2 NPRL3 NRBF2 NSDHL NSMCE1 NTSR1 NUDCD2 NUDT11 NUP35 OAT OPRK1 OPRM1 OR4C15 OR5B3 OR6P1 OR7E24 OSGEPL1 OTULIN OXGR1 PA2G4 PABPN1 PADI4 PAK2 PAN2 PAOX PARN PAX3 PBRM1 PCBP1 PCBP2 PCDHGB1 PCED1B PCGF6 PCIF1 PCNP PCYT2 PDE7A PDIA3 PDPR PDS5A PDS5B PELI1 PFAS PGD PGGT1B PGLS PGM3 PHF12 PHF23 PIGA PIGB PIGC PIGH PIGK PIGL PIGM PIGO PIGS PIGU PIGV PIGW PIGX PIGY PIH1D1 PIK3CA PIK3R4 PIP5K1C PKN2 PLCL2 PLEKHF2 PLPP2 POLG2 POLRMT PON2 PPAT PPCDC PPCS PPHLN1 PPP1CA PPP1CB PPP1CC PPP1R15A PPP1R2 PPP1R2B PPP2R1A PPP2R2A PRDM1 PRDX1 PRKCQ PRL PRLH PRMT7 PROSER2 PRP4K PRRC2A PRRX1 PSENEN PSMB8 PSMD6 PSME1 PSME2 PSTPIP2 PTAR1 PTPN1 PTPN11 PTPN2 PUM1 PUS3 PUS7L PWP1 RAB13 RAB1A RAB25 RAB5C RAB7A RAD51D RAF1 RARA RARS2 RASAL3 RB1CC1 RBBP4 RBBP6 RBCK1 RBM25 RBM26 RBM33 RBM34 RBM42 RBM7 RBMS1 RCC2 RCE1 RELA RER1 RFK RFNG RFX6 RFXAP RGMB RGP1 RHBDL2 RIC1 RIC8B RIN3 RIPK1 RMDN3 RMND5B RMP64 RND2 RNF19B RNF216 RNF217 RNF31 RNF38 RNF4 ROPN1 ROPN1B RPH3A RPIA RPL22L1 RPL24 RPS6KL1 RPTN RRAGA RSF1 RSPH1 RWDD1 SAP18 SARNP SBSN SCAF4 SCRIB SCYL1 SCYL2 SEC11A SEC23B SEC63 SEPHS1 SEPHS2 SEPSECS SERF1B SERPINB8 SERPINB9 SETDB1 SFSWAP SHARPIN SHPRH SIAH1 SIN3A SIRT6 SKA1 SKIC8 SLBP SLC12A2 SLC1A7 SLC25A1 SLC25A26 SLC2A1 SLC33A1 SLC35A1 SLC35A2 SLC35B2 SLC35E3 SLC39A1 SLC39A6 SLC39A9 SLC3A1 SLC4A4 SLC4A7 SLC6A2 SLC7A11 SLC7A6 SLCO4A1 SMAD7 SMARCA5 SMARCD2 SMARCD3 SMARCE1 SMC6 SMG1 SMNDC1 SNAPIN SOCS1 SOD2 SOS1 SOX11 SOX4 SPCS1 SPEN SPMIP2 SPNS1 SPTLC1 SPTLC2 SRM SRPRA SRRD SRRM1 SRSF1 SSU72 STAG3 STAT3 STAU1 STEEP1 STIP1 STK31 STOML2 STRADA STRAP STRN4 STUB1 SUDS3 SUSD1 SUSD6 SVOPL TAB1 TAB2 TACC3 TAF2 TAF3 TAP1 TAP2 TAPBP TAS2R1 TAX1BP1 TBC1D9 TBCD TBK1 TBX15 TCEA1 TCOF1 TEAD1 TECR TEN1 TERT TFE3 TFRC TGIF1 TGIF2 TGIF2LX TGIF2LY TIAL1 TIPARP TK1 TK2 TLCD1 TM2D1 TM2D3 TM4SF4 TMED1 TMED2 TMEM117 TMEM127 TMEM165 TMEM176A TMEM41B TMOD3 TMX2 TNFAIP3 TNIP1 TNNI3K TOMM7 TPI1 TPK1 TRAF2 TRAF3 TRAF6 TREH TREX1 TRIM28 TRIM56 TRIM62 TRIP11 TRIP13 TRMT6 TRMT61A TRPM7 TSC2 TSFM TTC33 TTC7B TUBB2B TXNDC15 UBA5 UBA6 UBA7 UBE2A UBE2F UBE2G1 UBE2H UBE2J2 UBE2K UBE2M UBE2N UBE2QL1 UBE2R2 UBE2S UBE3D UBE4B UBIAD1 UBQLN1 UBR4 UBTD1 UBXN2A UCN2 UFC1 UFL1 UFM1 UGDH UGGT1 UGP2 ULK1 UMPS URB1 USP18 USP19 USP24 USP7 USP8 USP9X UXS1 VAPA VDAC2 VMP1 VPS11 VPS13A VPS16 VPS29 VPS33A VPS35 VPS37A VPS4B VTI1B WBP1 WDR25 WDR26 WDR7 WDR77 WDR81 WDR82 WDR83OS WDR91 WDR93 WIPI2 WRAP53 WSB1 XPO6 XRCC1 XRCC2 XRCC4 XRCC5 XRN1 XYLB XYLT2 YAP1 YEATS4 YLPM1 YME1L1 YPEL5 YWHAZ ZC3H18 ZC3HAV1 ZC3HC1 ZCCHC8 ZEB2 ZFAND6 ZFYVE27 ZNF148 ZNF195 ZNF276 ZNF281 ZNF34 ZNF383 ZNF429 ZNF473 ZNF487 ZNF638 ZNF778 ZNF827
Column: 12943_2021_1462_MOESM2_ESM.xlsx-Table_S2-Unnamed_11

Paper: PMC8722047 (part 1 of 2)
